Paper: PMC11513963 (part 2 of 6)
Gene lists read by software from the paper's tables and supplementary files (Rummagene). Names were converted to human gene symbols, whatever the organism studied; row order is not kept.

Column: pnas.2410830121.sd08.xlsx-ICA-gene
Genes (254): GFI1 SOX13 TBXT FOXK1 BATF3 NHLH2 ZNF16 DUXA ZBTB6 PKNOX1 ATF3 MAF TRPS1 SRY LMX1B PBX3 RELA SP5 RARB ZNF148 PRDM1 FOXC2 HOXA2 HOXA9 ZFP42 ZNF582 GATA2 PAX5 HOXB7 ZFP14 FOXP3 PKNOX2 RBPJ ESRRB ATF2 HOXB9 ZNF341 NKX6-1 ZNF263 EGR2 TFAP2C ZNF680 POU1F1 RORB SNAI2 MAFF SOX2 FOXN3 NR2C1 MAFK TLX2 ATOH7 ZSCAN29 ZNF708 POU4F2 OLIG2 GBX1 TBX18 INSM1 BNC2 MEIS2 VAX2 NKX6-3 NRL TCF7L2 TCF21 ZSCAN4 GRHL2 FOXI1 HOXB4 NR4A1 TEAD1 HOXA1 TCFL5 LHX6 POU2F2 PAX9 HOXA10 THRA ZNF76 HOXD4 NFATC4 PAX1 ZNF768 CREB1 TEAD4 E2F3 HOXD10 ZKSCAN3 ZNF610 HOXA5 SIX2 GATA1 BARX1 MYBL1 MEOX1 SIX1 TP63 TGIF2 ESR2 HES7 HOXB6 ELK3 TEAD2 USF1 CLOCK FOXG1 FOXE1 GABPA RARG MITF GATA5 TFCP2 JDP2 PAX2 ZNF701 PRDM9 FOXB1 DRGX FOXA3 SOX10 SOX4 HMBOX1 ZNF354C GATA4 THRB POU2F3 ELF1 MYCN GRHL1 JUNB ZNF8 NEUROG2 CEBPG SOX12 TCF4 ESR1 ZNF740 REL MEIS1 RFX3 NFATC3 FOXO4 BHLHA15 NFYB FOXD1 SOX15 GSX2 POU3F3 LHX5 TFEB ZNF684 BARHL1 CTCF ZKSCAN1 ZNF274 POU3F1 VAX1 KLF1 NR2C2 OTX1 NFIB SPIB POU6F1 ZNF85 CTCFL SNAI1 NKX6-2 ZNF317 FOSL2 MSX1 CEBPD IRF9 POU3F2 ATF7 KLF9 SREBF2 HOXD11 ETV4 BHLHE22 ATF4 NFYA ZNF416 E2F8 FOS PDX1 ZNF418 FOXL1 HNF1A ONECUT1 TBX19 POU5F1 OLIG3 ZBTB14 POU6F2 ESRRA TEAD3 KLF14 LHX2 SPIC NFE2 EBF1 SMAD2 NEUROG1 HOXA6 RUNX2 CDX2 ZNF281 JUND YY2 TGIF1 ZNF675 ONECUT2 FOXA1 SREBF1 MSANTD3 IRF5 FOXA2 IKZF1 PHOX2B HOXC8 OLIG1 RREB1 TCF7 HOXC4 BHLHE23 MEOX2 NR2F2 TEF CREM BATF ELF3 FOXK2 MAZ TFE3 LMX1A ZBED1 PAX3 NFYC HOXB5 FOXO6 RARA GATA6 PRRX1 PBX2 HOXD12 JUN HNF1B ETV1 ASCL1 ZKSCAN5 FOXD3 EN1 NR2F1

Column: pnas.2410830121.sd08.xlsx-ICB-gene
Genes (221): ZSCAN29 E2F7 ATF3 TFAP2C ARGFX CUX2 PAX2 GLIS2 ZNF667 MLXIPL JDP2 MEOX2 RXRG ZBED1 MITF JUNB PAX1 ATF6 MYF6 PRRX1 RARA TFAP4 MIXL1 BHLHE41 TP63 ISX NRL FOXA3 FOXG1 ELF1 HOXB9 TGIF2 THRA MXI1 RORA CREM NR2F1 STAT1 GATA2 NKX6-2 FOXC1 OVOL2 ELF4 ZNF418 SATB1 USF1 BSX ZNF707 SOX2 ATF2 HMBOX1 ZNF85 HOXB3 ATF7 ZFP42 ZNF148 CDX4 PBX2 TBP BARX2 BHLHE22 FOXA1 HOXA6 DMRTA1 NFATC3 FOS NR2C2 MAF JUND XBP1 OVOL1 NEUROD1 TFAP2A ZBTB7B MEF2B ZNF680 ZIM3 HOXD11 HOXA4 NKX6-3 MEIS2 ZSCAN31 POU5F1B RARG TRPS1 POU2F3 TEAD3 FOXK1 RORC EN2 POU3F3 RAX FOXL1 ALX3 RFX1 ZNF331 ELF3 FOXP1 FOXD1 CEBPB CREB1 RAX2 RFX2 MAFA GRHL1 FOXF2 MYOD1 NFE2 NFYC HINFP SREBF1 ZNF281 ASCL1 MEF2C IRF7 ZNF354A SOX13 NFIX TFE3 NR2F6 POU1F1 MLX LHX5 HOXC10 TFAP2B GABPA BCL6B TCF21 CDX2 ZBTB7C TBX19 TEAD2 FOXO4 TFCP2 RXRB MEOX1 NKX6-1 POU2F2 POU3F1 NHLH1 MAFK FOXI1 FOXP2 NFIC POU4F2 TEAD1 UNCX DMRTA2 PBX1 CTCFL SOX21 THRB RARB FOXO6 CREB3L1 FOXK2 HOXC8 ZNF417 PAX6 NR6A1 KLF1 ZSCAN4 NFATC4 ZBTB12 SPIC EBF3 NFYB TGIF1 TEAD4 BACH2 FOXP3 TLX2 FOXB1 ZNF692 POU3F2 POU5F1 CREB3 NFYA MEF2A LHX9 SHOX CEBPE TFEB GATA4 RELA ZBTB18 IRF8 SIX1 MTF1 REST MYOG ZNF382 NFIB MEIS1 FOXN3 SMAD5 EMX2 MEF2D SCRT1 MYC SCRT2 FOSL1 DMRTC2 POU2F1 JUN ZNF317 EHF SNAI2 LBX2 GMEB2 FOXH1 IRF2 HOXD12 KLF6 GCM2 PAX9 CREB3L4 CEBPA FOXA2 ETV1 POU3F4

Column: pnas.2410830121.sd08.xlsx-PODO-gene
Genes (415): LBX1 NHLH1 PBX2 TCF7 ZIC4 HOXA4 BHLHE41 SREBF2 PLAGL2 ZBTB7A HOXD10 HES7 HOXB3 MYF5 SMAD5 ZSCAN29 NKX2-2 NFIX NKX6-3 PKNOX2 ELK3 ZNF320 IRF7 RFX5 BSX SMAD2 TFAP2B MAFF ZNF331 IRF2 RXRB ZBTB32 PBX3 TBX21 PITX1 KLF16 JDP2 CTCF TFEC NKX6-1 LMX1B ATF7 HOXB5 SOX2 BNC2 ZNF143 CEBPB RARA EBF1 E2F8 MAFK MEF2D DUXA GSC RREB1 FOXA2 FOS NFE2 DUX4 ONECUT2 RFX1 RBPJ CDX1 HES1 BARHL2 HOXB13 MAX ETV3 VENTX EGR4 MYOD1 MSC SNAI2 ISL2 ESR2 ZNF384 ATF6 TEAD2 ETS2 NR3C2 ZNF410 MNX1 ATOH7 BHLHE22 FLI1 ZNF214 NR1D2 POU2F1 TBP ETV7 ELF3 RFX3 MITF FOSL1 NEUROD1 MLX NFIA ETV2 MYOG CTCFL ZNF189 JUND MEF2B ZNF667 ZNF16 EMX2 ARNT2 RFX7 RAX FOXI1 ATF4 ZNF417 NKX2-3 ETV5 ZKSCAN1 GCM1 ETV4 KLF14 ATF3 PAX5 ARGFX ELF1 HEY2 REST ZNF680 ZNF449 GLIS1 PLAG1 FOXO6 HLF NR1I2 SOX4 ZNF708 HOXB7 BCL6B ZNF692 PPARG NFYB HES2 NKX2-4 ZBTB26 PITX2 HESX1 DBP ZNF610 MEF2C IRF4 SOX10 SNAI1 POU5F1B XBP1 GCM2 NR4A2 ZNF281 ZNF274 NFKB1 ELK1 SOX9 BCL6 GLIS2 PAX6 MYBL1 ZNF574 ETV1 CREB1 SATB1 HOXB9 ZSCAN4 YY2 E2F2 POU4F3 HES5 GATA2 HIC2 PRRX1 KLF2 ETV6 DPRX ZNF701 ONECUT3 HEY1 TFCP2 ZNF257 ZIM3 FOXO4 ELF2 MEIS2 STAT3 LMX1A KLF3 FOSL2 BARX1 ZNF324 PAX3 MYB CLOCK ESRRA HOXC9 PATZ1 HAND2 FOXK1 SMAD3 MAZ EHF VSX2 LHX5 FOXF2 THRB HSF4 HOXC13 HOXD12 NR6A1 DLX6 SPIB ERF NHLH2 TFAP2C CREB3L1 TP73 KLF9 FEV ZKSCAN3 ZNF416 ZNF784 TGIF2 NFYA NR1D1 ZNF582 LHX2 KLF1 NR2C2 EBF3 GRHL1 SRF KLF10 ELK4 NR1I3 HOXA2 TGIF2LX USF2 TFE3 IRF5 PKNOX1 OVOL2 TEAD1 MSX2 ZNF454 FOXG1 MEIS1 POU1F1 EN2 TGIF2LY SPIC ONECUT1 FOXL1 NFYC GBX2 TBX3 SHOX POU2F2 EGR1 NR2C1 E2F3 USF1 TFEB TEF OSR1 GATA1 TEAD4 RFX4 EVX1 MLXIPL JUNB BATF FOXP2 FOXC1 ZNF675 GABPA NR2F1 ZNF418 TEAD3 HOXA7 NRL TCF7L1 FOXK2 KLF13 HSF2 E2F7 SREBF1 NFIC TFAP2A NKX2-8 ZNF136 RORA SIX1 NFATC4 HNF4A TBX4 PDX1 GATA5 VEZF1 ZNF530 IRF8 GBX1 EN1 TFAP2E BACH2 BATF3 POU3F2 RORC ZNF382 PPARD IRF9 BARX2 FOXC2 DMRTA1 REL TBXT E2F1 DMRTA2 NFKB2 MYBL2 SOHLH2 CREB3L4 POU2F3 DRGX IKZF1 SRY IRF6 ZBED1 NEUROG1 ZNF740 PRDM1 FOXD3 SOX13 BHLHE23 THAP1 ZNF211 NKX2-5 RFX2 VAX1 POU4F2 UNCX HOXC12 NR5A1 MXI1 ZNF354C TFAP4 ZKSCAN5 GLIS3 ELF4 HOXC10 FOXP3 ZNF343 MNT NFATC3 HOXD9 STAT1 TCF7L2 GRHL2 TBX5 ZFP57 RARG IRF3 PBX1 HOXB2 CDX4 SOX14 KLF5 ZNF682 POU3F3 SP8 ZFP14 SOX21 EOMES VAX2 GSX2 FOXB1 RXRG CEBPG DLX1 POU6F2 HIF1A ZNF76 TBX2 NEUROG2 VSX1 SP9 HOXC11 HES6 THRA MTF1 ZNF816 ZBTB18 FOXA1 MSANTD3 FOXA3 BACH1 SNAI3 EVX2 FIGLA TLX2 TCFL5 EMX1 ETS1 PHOX2A FOXP1 CREB3 ZBTB7B ZBTB6 RELA TFDP1 ZNF135 GATA4 LBX2

Column: pnas.2410830121.sd08.xlsx-ENDO-gene
Genes (169): ONECUT3 FOXE1 IRF3 HSF4 NFYA ETV1 HIC2 NR6A1 EBF1 ZNF384 SPIB ZNF257 TEAD1 ZNF93 GABPA ETS1 FOXP2 NR1I3 RXRG BARX2 PKNOX1 E2F6 NHLH2 ZNF189 SPIC PBX3 NFIB ZNF701 JUND ZNF768 SOX2 FOXG1 HES5 ZNF282 FOXF2 SOX13 CEBPB THAP1 RARA NFIC ZNF549 TEAD4 SOX10 FLI1 ATF7 MYF6 SOX12 FOXD3 RBPJ FOXD2 RORC ZBTB18 NR3C2 NFIX LIN54 ZBTB26 ZNF75D FOXN3 ZFP14 CEBPE TFAP2B ASCL1 ZKSCAN5 MAFF JUN EBF3 PROP1 HAND2 ELF2 SOX9 ZNF16 TEAD3 CREM ZNF530 MAF ZNF816 IKZF1 CDX2 SOX8 TCF7L2 KLF14 TP73 ZNF680 ZNF317 SOX4 ZNF331 THRA ETV3 MEIS1 NR1D1 MEIS3 ETV2 NR2C2 HSF1 PRDM1 PLAGL2 SMAD3 KLF4 LMX1B NR2F1 MSC TFAP4 JUNB MYF5 MEOX2 HESX1 THRB RORB EHF NRL ZNF574 ATOH7 ATF2 JDP2 ZBTB6 TEAD2 ZNF341 SRY ETV7 TCF7L1 SP5 MYOG MYB ZNF24 CREB1 TWIST1 ZNF418 ZNF454 PHOX2A REST NHLH1 SOX15 ZBTB32 TP53 TCF7 ZNF707 HES1 NR4A1 TFAP2A ETV6 NFYB PRDM9 NEUROG2 ETS2 ZNF263 NEUROD1 ZNF528 BHLHE22 TFAP2C ELF1 KLF1 ATF3 FERD3L ERF ZNF449 ZSCAN4 MEIS2 ZNF784 HOXC8 STAT1 MAFA ELF3 ESR2 NFYC SOX14 NR2F6 NR3C1 ZNF667 HSF2

Column: pnas.2410830121.sd08.xlsx-FIB-gene
Genes (459): TFAP2A EN2 E2F6 JUN ATF7 ZNF148 SP9 CEBPG VENTX ELF4 TGIF2 KLF13 TBR1 ELF2 VSX1 TFDP1 TFAP4 ZNF582 SOX21 TBP ZNF135 NR2F1 ONECUT3 HOXD12 DMRT3 CREB1 ZNF652 HES6 ETV6 PLAG1 SP5 HESX1 ONECUT2 ZBTB7C OTX1 NFKB2 GSC FOXD2 ZNF257 ETV1 RXRG VAX2 E2F7 POU3F3 GMEB2 ZNF354A ZBTB18 ZNF354C ZNF8 DBP FOXF2 TGIF2LX OSR2 BATF HSF1 VSX2 PAX5 CTCFL TBX1 HOXD4 ZNF460 SOX18 ATF3 TLX2 EBF3 ZBTB6 RORA NR6A1 PRDM1 CEBPB NFATC3 HAND2 NEUROD1 NKX2-5 FOXO4 ZNF740 JUND SREBF1 FOSL2 LHX2 HOXB6 GATA1 FOXD1 ZBTB12 ZNF692 GSX2 PAX1 RFX7 ZBED2 RFX3 NR1D2 FOXC2 SP2 ZNF143 GATA6 NKX6-2 SHOX IRF8 VEZF1 FOXA1 ZNF682 SP1 ZNF667 NKX6-1 ZBTB26 ETV3 SPIC LBX1 ZNF320 ZNF675 BCL6 USF1 DMRTC2 FOXP3 FIGLA ZNF93 ZNF76 ZNF341 HOXA7 GBX1 MXI1 FERD3L NHLH1 IRF6 HLF HOXD10 FLI1 FOXL1 NEUROG1 KLF1 CREB3L4 HOXD11 CDX1 ZNF701 MSX2 JDP2 ZBED1 PITX3 ZNF528 ERF PRRX1 KLF7 ELK3 SOX15 FOXA2 SIX2 POU2F1 DLX1 EGR2 FOXN3 FOXG1 CEBPD IRF2 NEUROG2 MYBL2 PAX9 ZIM3 ZIC1 HOXB3 GATA2 DPRX RORB ZBTB32 GBX2 POU3F2 NFYC EGR1 HOXC10 MIXL1 NFIB HOXD8 MSX1 HOXC4 KLF9 SMAD3 MAZ ETV7 HIC2 SP8 ZNF140 NKX6-3 CREB3L1 RORC SOX10 MYF5 SPIB TEAD2 HOXB4 E2F3 SOX13 NKX2-2 PDX1 ZNF384 ETV5 GLI3 KLF17 GABPA HEY1 ATF6 ZSCAN4 HOXB9 POU4F3 TFCP2 PKNOX2 MEOX2 INSM1 CREB3 BSX HSF4 ZNF418 VAX1 IRF3 ZNF75D ZIC5 HOXB13 ZKSCAN1 MEF2B RHOXF1 HOXD9 POU6F2 EN1 HINFP REL BACH1 MYF6 ISL2 ATF4 HOXA10 PRDM9 PPARG TEF TGIF1 PAX2 BNC2 BHLHE22 IKZF1 MEF2C ZNF680 ZBTB7A ONECUT1 FEV ZKSCAN5 NFKB1 KLF12 SREBF2 EGR4 RBPJ ASCL1 PAX3 NFIA KLF3 HOXB2 ZNF324 MEIS2 PBX2 IRF7 ZNF768 HOXB7 BHLHA15 RFX4 EBF1 ZNF263 FOXP2 KLF4 ELF1 ZNF454 STAT1 ZNF16 ZNF574 TBXT NR3C2 BARHL1 MYB CDX2 HOXA1 HOXC9 SPDEF ETV2 ZNF136 SRY KLF5 RFX2 NFIL3 ZNF85 YY2 MYOG ZNF684 DRGX PHOX2B SATB1 ZBTB14 EHF EGR3 PPARD TRPS1 TFAP2B E2F2 JUNB FOXK2 SOX14 BARX1 HOXB8 ESR2 TEAD1 DMRTA1 MZF1 CEBPE TBX19 POU5F1 E2F8 KLF11 POU1F1 MSC SMAD5 ZNF281 ZNF449 POU6F1 MEF2D ZNF416 NR1I2 ZNF214 CDX4 FOXH1 RFX1 MEF2A MYC TCF7L2 BACH2 RUNX3 NKX2-3 FOXP1 IRF4 DUX4 NFIX ZNF530 KLF16 GFI1 NFYB NFYA PLAGL2 FOXA3 SOHLH2 ELF3 HOXC12 RUNX2 TBX18 NKX2-8 FOXO6 ETS2 ELK4 KLF14 MNX1 PATZ1 TCF7L1 SRF MAF BATF3 OTX2 GATA4 SOX4 GLIS1 ZNF343 TEAD3 CTCF FOSL1 ZFP42 GRHL2 KLF2 BHLHE41 XBP1 TP63 FOXK1 PROX1 IRF9 ETS1 TWIST1 MEIS3 PRRX2 BARHL2 CREM ZNF189 POU4F2 ESRRB HOXA5 FOXC1 ZIC4 ZFP14 ZNF382 PITX1 SP4 MYBL1 HES7 LBX2 ZKSCAN3 POU5F1B EVX1 IRF5 DLX6 E2F4 RFX5 KLF15 GLIS3 ZNF707 HSF2 HOXC11 ZNF331 POU2F2 ATF2 POU2F3 RXRB KLF6 RELB ZNF816 ELK1 GLIS2 HNF4G DMRTA2 RAX FOXD3 CUX2 ZBTB33 FOS HOXC13 PROP1 ETV4 NKX2-4 GATA5 HMBOX1 POU3F1 TCF21 THRB TFAP2C RREB1 BCL6B KLF10 PHOX2A MEIS1 STAT3 FOXB1 POU3F4 LMX1A TGIF2LY LIN54 MAFA TCF7 CEBPA FOXE1 ARNT2 ZBTB7B ZNF610 THRA FOXI1 RELA NFATC4 SP3 HNF4A NR2F6 NFE2 TEAD4

Column: pnas.2410830121.sd08.xlsx-Myel-gene
Genes (230): ETV7 HMBOX1 BHLHA15 ZNF708 CREB3 NFIX ZNF24 NR1I2 NKX2-8 NKX6-3 KLF1 TFAP2B EVX1 JUNB RREB1 ZNF449 THAP1 ELF1 ZNF354A HOXB2 BHLHE22 MEF2A MYC TGIF2LY HOXA1 ZNF684 POU3F1 FOSL1 STAT3 ATOH7 MYF6 BARHL1 SOX18 FOXD2 DMRTA1 MEOX1 SPIC FOXP2 ELK4 ATF3 NR4A1 DMRTA2 CEBPB RELB IRF7 TEF ETV2 LIN54 NFKB1 KLF5 EN1 HOXC12 NKX2-3 ZBTB7C TFEB ZNF76 HOXB4 GLIS3 HOXD4 E2F2 ELF4 SOX4 ZNF667 SIX2 THRB TP53 EHF NFYC HOXD3 GATA5 SP9 TCF3 MYCN KLF12 NR2C2 UNCX CEBPD HOXD12 KLF14 NKX2-2 BACH2 FOSL2 TFAP4 ZBTB33 RFX1 MYB NKX2-5 GLI3 NR1I3 OVOL1 SPIB EVX2 EMX2 ALX3 IRF4 NFKB2 CREM E2F1 MITF ZNF582 ZBTB18 OVOL2 SRY ETV6 HINFP GABPA IRF5 SP2 HOXB3 RHOXF1 IRF3 ZNF136 HOXA2 ZNF384 OSR2 NR3C1 CDX2 ELF3 HOXD10 TWIST1 ATF2 EBF1 OLIG1 E2F7 RUNX3 RBPJ KLF9 OTX2 HLF FOS SP8 ZBTB7A E2F3 ZSCAN29 BATF3 SMAD5 HOXA4 STAT1 TFAP2E ZNF343 VEZF1 SRF ZNF85 KLF6 ETS1 HOXB13 CREB3L1 KLF2 BHLHE40 ETV1 MEIS1 ASCL1 IKZF1 MYBL2 DUXA CEBPE SOHLH2 PBX2 IRF6 POU2F2 ATF6 MEF2D HOXB5 MEF2C NFYA TCF7 NFATC4 SREBF1 EMX1 SP3 IRF2 KLF15 MAFF ZIC1 ZBTB32 TCF12 CUX2 NFE2 DMRTC2 ZBTB6 PITX3 KLF17 TGIF2LX PITX1 RFX5 KLF10 ZNF143 IRF9 NFATC3 ZNF354C BNC2 SMAD3 FOXD3 ZIC5 ZNF341 GATA6 CEBPG KLF7 PLAG1 CEBPA NFIA ZNF816 KLF4 HOXC4 POU3F2 IRF8 NR2F6 SREBF2 PHOX2B BATF FOXE1 NKX2-4 JDP2 HOXB9 BACH1 HOXC11 EGR3 ZFP14 TRPS1 CTCF ZNF140 GSX2 HAND2 ESRRB JUND SP1 PITX2 TCF21 JUN KLF3

Column: pnas.2410830121.sd08.xlsx-Bcell-gene
Genes (473): POU6F2 NEUROD1 MEF2A PAX6 BARX2 IRF3 ESX1 MYBL1 CDX4 ZNF707 ZNF16 TBX20 SCRT2 TCF3 MGA EOMES HSF4 SOX4 TCF7 POU3F3 FOXN3 ETV2 CEBPE GMEB2 PDX1 ZIC4 ONECUT1 ZNF257 ELF1 NR4A1 ISX SMAD3 DUXA RARA KLF11 ISL2 KLF16 ETS2 ONECUT3 RXRB TBX19 SOX18 OTX1 TGIF2LY NKX2-8 PAX1 CREB3 OVOL1 ZNF343 RARG SPIC MEIS2 NR2F2 CDX1 RELB PROX1 HES6 SP3 E2F2 KLF7 HEY2 GBX1 NFYC HOXC10 NR4A2 ELF4 ZBTB7C ZNF317 ELF2 E2F6 NFIL3 MEIS3 SATB1 KLF17 IRF2 EGR2 PHOX2B PITX3 IRF7 STAT1 NRL ZNF148 ZNF354C EHF TGIF2LX ATF7 HOXB3 HOXC9 IKZF1 BACH1 HNF1B NR1D2 SP9 HEY1 NFATC3 BCL6B SP8 POU3F1 POU5F1 ETV7 MYOD1 HES5 ZSCAN31 OLIG2 POU2F1 HOXD4 HOXD11 KLF4 MYCN MYB DBP HESX1 TBX4 TFEC USF1 DLX6 MSANTD3 FOXE1 MXI1 ZNF354A ETV5 ZNF189 RORB ESR1 SPDEF ETV1 CLOCK FOXB1 RARB GATA5 ZKSCAN5 HOXA7 FOXD2 SCRT1 LBX1 JUND RFX7 THRB DPRX PLAG1 ZNF93 MNX1 TEF ZNF24 ZIC1 HINFP FERD3L CREB1 YY2 FOXP1 SOX10 TBX1 HOXB9 SREBF1 E2F1 PLAGL2 E2F7 CDX2 NHLH1 BARHL1 TFAP2C ETV3 EMX2 NFYB GCM2 HSF2 UNCX FEV ARNT2 SP5 KLF5 RFX4 NR3C2 DMRT3 STAT3 GATA6 SP2 ELF3 HOXB6 MSX2 KLF14 CTCF SNAI2 ZNF382 HOXC13 GLI3 ATF4 TLX2 E2F3 ZNF530 FOXC1 ZNF211 FOXP3 HOXB8 ZNF449 ZBTB18 INSM1 MYOG ZKSCAN3 JDP2 BHLHE23 NHLH2 CEBPB TFEB HOXA1 TEAD3 HAND2 MAF FOXA1 MTF1 TCF4 VSX2 MIXL1 EVX1 HOXB4 GFI1 HOXD8 TBXT LMX1A HOXD9 ZNF135 OSR2 EGR1 FOXP2 CEBPD NKX6-1 HLF FOXA3 SRF TCF7L2 KLF9 OLIG1 BHLHA15 SOX14 PRRX1 HOXD12 GLIS2 HES1 ZNF85 GSX1 NR5A1 ZSCAN29 MYC MAFA DMRTA1 FOXO4 NR1I2 SP4 FOXA2 KLF10 GRHL1 ZNF784 FOXK1 ZNF341 ZNF418 OTX2 FOS TFAP2E RFX5 ZNF669 VSX1 SPIB RFX1 SOX21 FOXI1 ZNF667 TBR1 CREB3L1 PPARD ETV6 OVOL2 SNAI3 ZNF582 POU2F3 EBF1 SOX12 TFDP1 MEF2D SIX1 FOXF2 NR1I3 ZEB1 NEUROG2 ZBTB6 MEOX1 PKNOX2 PRRX2 ZSCAN4 FOXO6 ZNF76 VAX2 POU1F1 CREM EVX2 PBX3 ZNF75D PKNOX1 BHLHE40 PAX3 ZIC5 ZBED2 TBX15 NFYA NOTO IRF6 HOXA10 ZNF331 PPARG ZNF8 HIC2 IRF8 ZNF816 MEIS1 CUX2 VAX1 ZNF143 NR2F6 EMX1 HNF1A ZNF384 TP63 NFKB2 ZNF214 ATF6 GATA4 BACH2 KLF12 CEBPG MEF2B ARGFX ETV4 RFX2 NFATC4 BCL6 LHX6 EGR4 MAX DUX4 ZNF324 EBF3 BSX ZNF684 IRF4 PRDM1 LHX2 KLF15 LMX1B POU3F2 HNF4A IRF5 LHX9 RXRG RREB1 TFAP2A ZNF416 ETS1 HOXD3 MEF2C POU2F2 GABPA TP73 MITF SRY ELK1 FIGLA TBP BARHL2 POU6F1 TFE3 EN1 ZBTB33 DMRTA2 ZNF528 NFIX ZNF320 NKX2-4 ZNF574 NR2C2 HOXC8 NKX6-3 HOXA4 NFIA KLF1 RORC RBPJ NR2F1 MLXIPL ELK3 RORA HOXC4 MAFF NEUROG1 DRGX SREBF2 SOX2 NKX2-2 SP1 RAX GSX2 PITX2 ZNF282 FLI1 RELA TEAD2 FOXK2 TFAP2B TWIST1 MNT TGIF1 ZNF454 REST SOHLH2 HOXB2 HNF4G EN2 ZNF652 NR3C1 ZNF740 SHOX E2F8 POU5F1B TBX3 ELK4 HES7 MYBL2 HOXD10 ZNF675 TBX2 FOXD1 THRA PAX2 FOXD3 ZNF274 HOXC12 POU4F2 TCF12 TGIF2 PATZ1 RAX2 PITX1 TP53 ERF TFCP2 ESR2 FOXL1 TBX5 RUNX3 CEBPA ZBTB7A TRPS1 LBX2 E2F4 GATA1 SMAD5 PBX2 IRF9 SNAI1 GATA2 NR1D1 ZNF263 FOXC2 HSF1 ASCL1 NFE2 ZNF460 GSC2 KLF2 GCM1 HOXB13 HOXC11 JUNB HMBOX1 PAX5

Column: pnas.2410830121.sd08.xlsx-Tcell-gene
Genes (479): EOMES DUXA ZNF768 POU5F1 CEBPG SMAD2 ZSCAN31 NR2C2 IRF9 ETV3 MSANTD3 ZNF417 POU3F2 NR3C1 ATOH7 MEIS2 LBX2 KLF16 KLF17 PLAG1 ATF2 OSR1 ZEB1 HOXD10 RUNX2 TCFL5 HOXB13 CLOCK IRF4 SOX10 ZNF341 ATF4 HOXB5 HOXB2 MYF5 KLF7 SHOX YY2 ZNF652 PAX4 SPDEF OSR2 ELF1 GATA5 TP53 MEF2D HOXA10 FOXI1 ZBTB7C FERD3L GRHL2 HOXA7 SP5 JDP2 FOXK1 ETV4 BATF3 ZNF816 PITX2 VEZF1 ZNF263 ERF PITX3 UNCX ZIC1 ZNF707 TP63 TBX1 MLX POU3F4 TWIST1 NEUROG2 ZNF211 TFAP4 ZNF675 ETV2 ZNF680 TFE3 ZNF282 ZNF324 KLF12 IRF3 SOX12 CEBPD HOXD9 ZSCAN29 RFX2 CUX2 ASCL1 ZNF140 FOXE1 ZNF354C SREBF2 RFX1 FOXN3 E2F7 RFX3 TCF7L2 MEOX1 ZBTB26 FOXO4 EGR2 RHOXF1 PRDM1 OVOL1 IRF8 ZNF274 ZNF320 MSX1 FOXA1 HOXC12 ZNF708 LHX5 HES2 PBX2 PAX5 FOXD2 MYF6 BACH2 ATF7 FOSL1 SP2 DMRTC2 CTCF NFKB2 HEY2 GABPA CREB3L1 RREB1 RFX5 CREB3 MAF HOXC9 ISX CDX4 E2F6 HOXA2 ZNF135 ZNF75D FOXG1 HOXC8 TCF21 TCF12 SOX18 PBX1 GRHL1 JUND BCL6 SOX8 HOXA6 TEF NEUROD1 ZNF669 DRGX MYBL2 ZNF454 FOXP2 PAX2 ETS2 NKX2-8 ATF6 KLF11 VENTX TCF3 ZNF93 GLIS1 EMX1 TBX15 XBP1 CEBPA ZFP57 HOXB8 NFIL3 PLAGL2 SATB1 IRF5 SOHLH2 PROP1 SP4 ETV5 SPIC HOXD11 FOXA3 ZNF530 HOXD4 RBPJ EGR1 TFAP2B TBX5 BHLHE41 ELK3 TFEC ZNF740 BARX2 RARB KLF15 NR2F6 SOX21 MEF2A HOXB9 SIX1 SOX15 ZFP14 ZNF317 POU2F1 FOXH1 MAFF FOXK2 SOX4 BACH1 SP8 HLF FLI1 TGIF1 GATA2 E2F3 THRA NR1I3 RXRB TRPS1 HNF1A ESR2 ZNF76 NKX2-5 FOXB1 ZKSCAN5 ELF2 POU2F2 MEF2B HOXC11 SOX9 JUNB KLF13 POU5F1B TGIF2LX POU3F3 STAT1 SP3 NR6A1 MAX ESR1 HSF2 ZBTB18 TFAP2E ZNF574 TBR1 NKX6-3 ETV6 MYC FOXL1 NR5A1 ALX3 ONECUT3 ZNF528 ZFP42 CUX1 NFYB ZNF610 SREBF1 ELK1 CREM NFATC4 ELF4 IRF6 BARHL1 KLF4 ESX1 POU2F3 POU6F1 IRF7 FOXA2 HNF4G ZNF331 ZNF682 PDX1 E2F8 INSM1 HOXD3 MEIS1 NR4A2 BNC2 THRB SOX13 GLIS3 BCL6B HES7 ZIM3 MLXIPL MEOX2 MGA ZNF16 HOXD8 PHOX2B ZNF701 FOXD1 OTX1 HEY1 CEBPE POU1F1 ZNF143 KLF1 TGIF2LY FOXD3 EGR4 SCRT1 VSX1 BHLHE22 MSC IKZF1 GATA6 ZNF410 LIN54 NFYA OTX2 CREB1 CDX1 ETS1 STAT3 ZNF148 BHLHE40 VAX2 BARX1 KLF9 PRDM9 REL TBX20 NR2C1 SP9 GSX2 SNAI2 CEBPB VSX2 KLF6 HES1 ZNF418 ISL2 FOXO6 GSX1 MNT HOXB7 PITX1 MAFA PRRX2 CDX2 NR1D1 GCM2 PAX1 MITF HOXD12 BHLHA15 ZBTB14 HES5 DLX1 TFAP2C EN1 ARNT2 KLF3 LMX1B HOXB6 ZNF281 KLF10 TEAD4 ONECUT2 ZBTB32 BATF RFX7 ZNF214 PROX1 MXI1 PATZ1 FEV ELF3 RAX2 HOXC10 HOXA5 ZNF384 LHX6 SCRT2 GFI1 ZIC5 ZNF24 ZBED1 ZNF460 ATF3 TBX4 NR2F1 DUX4 SNAI3 LHX9 ONECUT1 RORC RORB PAX3 NFKB1 ZBED2 ZNF136 MTF1 MYOG TFEB PAX9 MYBL1 ZBTB33 TCF7 ZBTB7A FOXP1 POU6F2 ZNF257 TBP FOXC2 FOXP3 DMRTA2 KLF5 GLIS2 RFX4 ZKSCAN3 GATA4 ZNF8 NEUROG1 SNAI1 FOSL2 ZNF784 MAZ FIGLA RAX ETV7 IRF2 HSF1 MYCN SP1 RARG POU3F1 SOX14 HIC2 HOXC13 MNX1 NFE2 BSX ZNF692 HIF1A MZF1 NFYC JUN TLX2 KLF14 ZNF354A NFATC3 SPIB ZNF343 NKX2-2 TBX18 HES6 HOXB4 RARA MEF2C SOX2 TFAP2A OLIG2 PPARD EHF FOXF2 HMBOX1 TFDP1 CTCFL MIXL1 NHLH2 EGR3 HNF4A FOXC1 MSX2 NKX2-3 RXRG HOXB3 TFCP2 CREB3L4 KLF2 TBX3 ELK4 ETV1 FOS

Column: pnas.2410830121.sd08.xlsx-FAT-gene
Genes (513): ARNT2 SP1 ISX TCF4 ZNF768 ZNF418 ZNF317 GSX1 HOXA9 SOX9 VAX1 HOXB6 FOXD2 NOTO HSF2 GRHL1 NFE2 ZNF331 FOXD3 KLF16 TFAP2B JDP2 KLF10 ZFP42 EMX2 MEF2C RXRG NR2F2 ATF2 FOXD1 MAFA HLF EOMES PRRX2 BHLHE23 FOXE1 HOXB4 SOX14 BARHL2 KLF13 HOXA6 THRB SOX2 NHLH2 IKZF1 NFKB2 ETV6 TGIF1 MEF2B PPARD FERD3L MYOD1 CDX2 EN2 LHX6 DMRTC2 ZNF528 TGIF2 TP63 TCF7 KLF12 RARA ESR2 HINFP GCM2 LMX1A XBP1 ZBTB14 USF2 ISL2 POU6F1 ZBTB12 PROX1 JUND MAZ SOX15 CDX1 POU3F4 ZNF669 EN1 OTX2 ZNF24 CREB3L4 PAX2 BATF3 TFAP2E TBX2 TFEB ZNF701 GLIS1 ZNF16 KLF1 FOXP3 ATF6 FOXA2 SREBF2 NFYA CREB1 DRGX ZBTB6 PBX1 HOXD8 RREB1 HES6 ESX1 MGA ZBTB7B MNT FOXN3 ZNF135 KLF2 TCFL5 OVOL1 ZNF416 FOXP1 ZNF281 ETS1 GATA4 ZNF214 PHOX2A SIX1 ZNF189 KLF3 TBX5 TEAD2 BNC2 FOXH1 HIC2 ZNF454 FOXO4 HOXB7 NR3C2 HOXB13 ZNF85 CEBPG VEZF1 FOXP2 TBX18 MEIS1 ESR1 CEBPE TCF12 MAFK RBPJ TBX4 PDX1 DMRTA2 ZSCAN31 NEUROD1 ZNF211 ZNF667 MLXIPL ZBTB32 TRPS1 PBX3 ZBED2 YY2 ZNF384 SMAD2 ZBED1 NFATC4 BCL6 SNAI3 ZIC1 LHX5 NKX2-5 NFKB1 HNF4G MSANTD3 EGR1 DMRTA1 FOXK2 ETV3 HESX1 GMEB2 THRA ETS2 RAX2 PAX9 NKX2-3 MYCN GLIS2 THAP1 ZNF140 PKNOX1 ATF4 ZBTB18 BHLHE22 ALX3 ZBTB26 GFI1 ZNF610 RFX4 CREM GATA6 NR1I2 PATZ1 NFIX TBP ZNF682 TLX2 ZNF816 MEOX2 SOX21 ZBTB7A MEF2D HOXD10 ZNF449 NR3C1 TFCP2 HOXC11 MYF6 FOS RARG CTCFL RUNX2 POU6F2 ZNF93 MZF1 GSC SATB1 MAF TGIF2LY TBX21 GLI3 POU3F3 EVX1 GSX2 HOXC4 GATA2 FOXF2 REL EGR3 ELK1 NR1D2 HOXD3 EGR4 NFIA NKX6-3 ZNF675 VAX2 PLAGL2 MEIS3 BARX2 POU4F1 POU1F1 HOXC8 PAX4 ELK3 OLIG3 SP4 RFX2 ETV7 PAX5 ZNF343 HOXD11 GBX2 NR2C2 HES2 HOXB3 OTX1 TEAD4 ELK4 GATA5 NFIC TCF3 LBX2 ZNF320 HOXC12 FOXA1 FOXG1 ZNF460 PAX3 MYB KLF5 ETV4 ZNF257 KLF15 INSM1 TBX19 PAX6 MNX1 ZFP57 TCF7L1 NKX2-2 ZNF574 CEBPB RORB BCL6B NR1D1 ZNF707 NR2C1 RFX5 OSR1 POU4F3 CEBPD SCRT1 ZNF417 HOXB2 ZNF8 VSX1 ZNF382 HNF4A TBX1 NR1I3 PRDM9 ZBTB7C E2F1 OLIG2 GATA1 TBX3 CLOCK FLI1 STAT1 LHX9 MIXL1 SCRT2 OVOL2 LBX1 ZSCAN4 MTF1 HEY1 HOXB8 ZNF324 EBF3 HSF4 TFE3 HMBOX1 JUNB ELF1 ELF2 E2F7 ZNF784 BHLHE41 OLIG1 CREB3L1 SOX4 HIF1A BARHL1 NFYB FOXA3 SP8 JUN KLF14 ETV1 SOX13 E2F3 DBP IRF5 RXRB KLF11 BHLHA15 FOXC1 HOXD9 HOXC10 NR4A2 SOX10 EMX1 BATF KLF4 REST EVX2 DPRX HOXC9 SRF ZNF684 MAX HSF1 HOXD12 NEUROG2 KLF9 PPARG TEF SPIC SIX2 PRDM1 IRF2 IRF8 ZKSCAN3 HOXA10 ZNF354A VENTX ZNF530 PBX2 KLF7 MYOG TBR1 UNCX HOXB5 ASCL1 ZNF740 ZEB1 FOXC2 NEUROG1 NKX2-8 GABPA OSR2 HES5 HOXB9 IRF6 TCF21 POU2F1 CEBPA ATF3 HOXA1 ZNF75D NFIB POU5F1B ZNF148 FOXL1 NFATC3 PITX2 PITX3 HOXA2 MEF2A RAX PRRX1 SP5 ELF4 ZNF692 NR5A1 PITX1 NR2F1 RARB SMAD5 ZNF549 DLX1 TEAD1 SRY ZNF136 ZNF282 SNAI1 RFX7 MYC ESRRB ZFP14 CUX1 ZNF274 BARX1 SMAD3 NFIL3 NFYC BSX HES1 ONECUT1 MAFF CUX2 ONECUT2 TBXT NR4A1 BHLHE40 ZNF76 FEV SOX8 RORC ATF7 CREB3 TFAP2C CTCF ZNF680 FOXO6 MYF5 TBX20 HOXD4 ZNF341 ZNF143 SOHLH2 FOXI1 SREBF1 E2F2 FOSL1 ZNF708 DMRT3 ZSCAN29 GCM1 NKX6-2 IRF3 EBF1 TFEC CDX4 SPIB MITF VSX2 PKNOX2 TFAP2A TBX15 HEY2 ESRRA TFAP4 PHOX2B NR6A1 MXI1 GLIS3 ETV5 ATOH7 BACH1 HOXA5 TWIST1 FOXK1 TEAD3 RELB FIGLA E2F6 ONECUT3 SNAI2 ZNF582 RORA RFX3 MSC NHLH1 POU3F2 SHOX TP73

Column: pnas.2410830121.sd09.xlsx-PTS1-gene
Genes (430): FOXO6 ZNF263 NFIC MEIS3 ZBTB7C ZFP42 ZNF667 TCF7L2 PAX4 DLX6 ONECUT3 ZNF574 POU4F1 ZNF652 PPARG ZNF740 SOX4 GLIS3 SREBF2 HNF4A PITX3 HOXC10 MYBL2 TGIF2LY TFAP2C NR6A1 IRF4 HOXB8 POU3F4 KLF17 SREBF1 NR1I2 MTF1 TP53 SOX18 MEOX1 THRB EGR3 GBX1 CEBPD ZNF85 FOSL2 ALX3 IRF2 JUND RARA BARHL1 TCFL5 ZNF75D HMBOX1 REST ZNF816 ZEB1 EN2 THRA ZNF684 RFX4 FOXF2 FOXN3 DMRTA2 BNC2 ZNF16 HOXD10 ZNF701 TBX3 SCRT2 ONECUT1 NHLH1 ESRRB BACH2 HOXB9 SOX12 GCM1 NR2F1 HOXD12 EBF1 PKNOX2 TCF12 TBX5 ZNF768 LHX9 RAX FOXC1 MGA ZNF211 FERD3L POU4F2 BHLHA15 BHLHE23 ZNF528 BCL6 ZBTB32 IRF8 JUNB TCF3 NFIL3 HOXB13 PRRX2 POU6F2 RHOXF1 HOXA9 TBXT EOMES BACH1 GATA6 EGR2 NR3C2 ZNF454 CDX4 GSC FOXA1 FOXP3 ZBTB18 SATB1 EGR4 TCF7 HOXD8 FOXA2 BHLHE41 TFAP2E MYF6 NEUROG2 DLX1 PAX9 ARGFX NR3C1 ZNF382 SNAI2 PHOX2B EVX1 LHX6 ZNF460 NKX2-8 ZNF692 DUX4 TBX2 FOXK1 RARG CTCF MIXL1 PRDM1 ZNF324 POU3F2 MAFK NFIX ZBED1 MEIS2 NFYB PBX2 ZNF343 TWIST1 OSR1 PITX2 TEF HAND2 THAP1 GLI3 NFIA VEZF1 ZNF354C MNX1 ZIM3 ZKSCAN5 TGIF2LX BHLHE22 SNAI3 TFAP2A LHX2 MSC PROX1 FOXB1 RELB EBF3 HES6 DMRT3 RARB NOTO CEBPG ESR2 GRHL1 ZKSCAN3 OSR2 PLAGL2 MAFF ZNF410 RORB NFE2 HOXA10 NKX2-4 OLIG3 BCL6B ZNF449 ZNF680 MEOX2 HOXA7 HOXB6 ARNT2 POU5F1B TFCP2 ZBTB26 FOXP2 HOXC11 ZNF24 FOS ZNF317 HOXD9 ZNF140 MITF MYB LBX1 ZBTB12 MSX1 DBP CDX1 SPDEF PAX6 OTX2 ZNF675 UNCX HES1 FIGLA STAT3 PAX3 NR1D1 HOXA4 NFKB2 BSX HOXC12 ZNF281 HOXB3 ZBTB7B NR1I3 ZBTB14 BHLHE40 TBX19 POU5F1 SOX2 ZNF143 PKNOX1 ZNF135 SOX8 NKX2-2 SIX2 NKX6-3 NKX2-3 NR2F6 ZNF257 MLXIPL ZNF8 PRRX1 POU4F3 MEIS1 HINFP SOX13 SIX1 FOXI1 ZNF136 FOXG1 ZNF707 ZKSCAN1 MSANTD3 OLIG1 ESR1 TFE3 MAFA POU1F1 CDX2 SOX10 RFX7 TP63 GLIS2 ZSCAN4 SOX9 ZIC4 POU3F3 PHOX2A ZBTB6 ISL2 MEF2B TCF4 SMAD2 FOXD1 LMX1B MYF5 NR1D2 SOX14 ATOH7 MXI1 GRHL2 E2F8 GLIS1 ZNF708 HLF PAX2 ESRRA PAX1 SOX21 LMX1A ZNF214 PROP1 PLAG1 FOXH1 TP73 ZNF530 MAX MAF NKX2-5 FOXP1 ZNF331 BARHL2 TBX20 ZSCAN29 ZNF93 TFAP4 INSM1 TBX1 NRL OLIG2 HIC2 ZNF682 TBX21 POU2F1 PITX1 NEUROD1 ZNF354A LIN54 MYOG FOXA3 PBX3 TBX18 SNAI1 NFYA ZBED2 STAT1 RUNX2 GFI1 SRF TFDP1 HNF4G ZNF76 HOXD11 SRY HOXC13 ISX MYOD1 MAZ GATA2 ZNF320 RORA IRF5 POU6F1 BATF3 NR2C1 TFEC JDP2 DMRTA1 ZNF418 ZNF189 RREB1 ZNF669 NFATC3 SCRT1 ASCL1 PPARD NFATC4 MLX TBX15 CTCFL FOSL1 USF2 TBR1 PBX1 ZNF582 ZIC1 HSF1 RORC POU2F2 ZNF274 DUXA ZSCAN31 TFAP2B GCM2 RUNX3 NHLH2 GSC2 TRPS1 REL POU2F3 GSX1 GATA1 ZNF549 RXRG DMRTC2 ZNF282 LBX2 CUX2 FOXO4 TBX4 MSX2 NEUROG1 FOXL1 GATA5 ZNF341 BATF CEBPA FOXK2 RAX2 SP5 HOXC9 ZFP14 GATA4 YY2 ZFP57 NFKB1 MZF1 TGIF1 RBPJ ATF4 USF1 SHOX TFEB ZIC5 RXRB TGIF2 PRDM9 ZNF784 IRF6 TLX2 ZBTB33 NR5A1

Column: pnas.2410830121.sd09.xlsx-PTS2-gene
Genes (400): POU6F1 ARNT2 TFAP2B LBX2 TBX15 POU5F1 SREBF2 ZFP42 ZBTB7C TBXT FOSL1 SOX13 MAFK EOMES BATF3 EGR4 NFYB ZNF189 TFE3 NEUROD1 NR1D2 POU2F2 CEBPA RUNX2 TFAP4 ISL2 HLF KLF17 ZNF692 ZNF682 NEUROG2 NR2C1 RELA NHLH2 DUX4 HOXD12 NFE2 POU3F2 STAT3 ZNF324 ZFP57 ZIM3 EGR2 NR2C2 HOXD10 GFI1 POU6F2 ZKSCAN3 TCF7L2 SOX4 HIC2 SATB1 RORB MITF PROP1 NR2F1 SNAI2 NFIC NFIX TBX1 DMRTC2 ONECUT2 HOXC13 GCM1 ZNF317 OVOL2 RFX3 RXRB PAX5 SMAD5 HAND2 MSANTD3 ZNF274 NFYA NR1I2 HNF1A MXI1 SOX21 BHLHE41 HOXB13 HOXC10 ZNF418 ZNF417 POU3F1 MLXIPL CEBPD MYOG PKNOX2 PBX2 NFIB ZNF454 TFEB ZNF143 IRF5 HES1 DUXA RXRG BARX1 POU3F3 INSM1 GATA1 ZNF93 HOXA5 ESR2 ZFP14 ZNF331 TP73 TEAD2 ZNF549 TCF4 IRF6 MLX GLIS1 ZBTB18 TEAD4 ZNF684 HOXD9 POU5F1B DMRTA2 BSX RARB RFX4 FOXI1 TBX18 SMAD3 RHOXF1 NKX2-5 MYB TP63 ESRRA ZBTB7B MYOD1 ZIC1 ZNF211 ZNF263 TFDP1 OLIG3 EBF3 ONECUT3 NFIL3 ZBTB6 SOX15 MSX1 BHLHE22 PROX1 ZNF320 FIGLA PAX1 ZNF24 IRF8 TBR1 TFCP2 FOXA1 OTX2 NFKB2 ZNF652 PAX9 TBX20 MSC ZNF135 ZNF140 FOXA3 HNF1B ZBTB12 NEUROG1 ZNF8 PLAGL2 ZNF75D PAX2 FOXH1 TBX2 ZNF675 TBX21 TFEC NR1D1 HOXA9 ZNF257 MEIS2 ZBTB14 ZNF449 FOXP2 ZNF282 ZNF574 POU2F1 SCRT2 BATF BACH2 RFX5 HSF1 HOXD8 RUNX3 HSF4 ZNF784 GATA6 RORA FOXK1 FOXP3 ZNF341 ZNF214 ONECUT1 BHLHE40 ZNF530 HOXB9 NKX6-1 TEF BARHL2 FOXD1 DLX1 CTCF NFYC MAFF SOX2 OSR2 FOSL2 NHLH1 HOXA4 FOXF2 ZNF708 ZNF136 SPDEF RORC CEBPB TCF7 ZNF669 EN2 ZIC5 HOXA10 BCL6B REST FOXC1 GATA2 MEIS1 NR5A1 ZBED1 ZIC4 ZBTB32 LIN54 BCL6 ZBTB26 ESRRB TBX19 RBPJ OSR1 SNAI1 MAF ZNF460 PLAG1 SREBF1 NFKB1 ZNF85 EGR3 TFAP2A SCRT1 ZNF354A CDX1 JUNB MAFA GLIS3 FOXK2 SOX18 TFAP2C ZNF382 PITX3 ZNF707 OVOL1 CDX2 SIX1 GLIS2 TBP FOXP1 JUND RELB ZNF16 SOX12 FOS ZKSCAN5 RFX1 NR3C1 GRHL1 TCFL5 FOXB1 FOXO4 NKX2-3 ZNF354C CEBPG PITX1 SOX9 NFIA NKX2-2 TBX3 REL RFX2 TCF12 EBF1 FOXN3 NR3C2 PAX6 NR1I3 NKX6-3 SRY TWIST1 TGIF2 FOXA2 DMRT3 ZNF343 TGIF2LX HSF2 TBX5 ZSCAN31 RFX7 YY2 SOX14 FOXO6 KLF13 MYBL2 SOX8 PPARG DBP GLI3 ATF4 PRDM1 PITX2 HOXB8 PHOX2B ZNF76 PBX3 ZNF816 USF2 ZNF416 MYF6 THRA TGIF2LY STAT1 HOXD11 NR6A1 NKX2-4 MTF1 THRB NR4A1 BARHL1 NR2F6 ZBTB33 ZNF768 KLF6 ESR1 ZKSCAN1 PKNOX1 ASCL1 CDX4 MZF1 ZNF582 MYF5 RARA TGIF1 FOXL1 POU3F4 BNC2 ZNF410 KLF3 TBX4 MEIS3 HMBOX1 HOXC11 VEZF1 NR2F2 TFAP2E ZNF701 ZSCAN4 POU1F1 SOX10 POU2F3 USF1 SMAD2 HINFP GRHL2 JDP2 ZNF610 THAP1 BACH1 DMRTA1 FERD3L TEAD1 FOXG1 MSX2 RARG HOXC9 ZNF680 GCM2 ATOH7 NRL SIX2 SNAI3 HOXC12 NKX2-8 HES6 ZNF528 ZBED2 ZNF667 TCF7L1 MGA
